Source: Rummagene, which extracts columns of genes from supplementary tables. Genes are given as human symbols even where the study used another organism, and not in the table's order.

Genes (10): ACTB ERVFRD-1 ERVH48-1 ERVK3-1 ERVMER34-1 ERVW-1 GAPDH IPO8 RPLP0 TBP
Column: Supplementary_material-Suppl.1-s1.docx-2-HERV_gene

Genes (7): ERV3-1 ERVFRD-1 ERVH48-1 ERVK3-1 ERVMER34-1 ERVV-1 ERVW-1
Column: Supplementary_material-Suppl.3-s3.docx-0-Gene

Genes (5): ERV3-1 ERVH48-1 ERVK3-1 ERVMER34-1 ERVW-1
Column: Supplementary_material-Suppl.3-s3.docx-1-Gene

Paper: PMC11449185
